Paper: PMC12336265
Gene lists read by software from the paper's tables and supplementary files (Rummagene). Names were converted to human gene symbols, whatever the organism studied; row order is not kept.

Column: Table5.xlsx-Sheet1-NOS3
Genes (802): AARS2, ABCA1, ABCB1, ABCC1, ABCD1, ABL1, ACAD9, ACADL, ACADM, ACADS, ACADVL, ACE, ACHE, ACO1, ACOX1, ACOX2, ACP1, ACTA1, ACTB, ADCY5, ADCYAP1, ADH5, ADH7, ADIPOQ, ADM, ADPRS, ADRB1, ADRB2, ADRB3, AGER, AGRN, AGT, AGTR1, AHSP, AIFM1, AKAP9, AKR1A1, AKR1B1, AKR1C1, AKR1C3, AKT1, ALAD, ALB, ALDH1A1, ALDH2, ALDH3A1, ALDH3A2, ALDH9A1, ALKBH1, ALOX12, ALOX15, ALOX5, ALPP, ANK2, ANXA5, AOC3, AOX1, APEX1, APOA1, APOB, APOE, APOH, APP, ARG1, ARG2, AS3MT, ASL, ASS1, ATF2, ATF3, ATF4, ATF6, ATM, ATP1A3, ATP2A2, ATP5F1A, ATP5F1E, ATP5MK, ATR, BACE1, BAD, BAK1, BAX, BCHE, BCKDHB, BCL2, BCL2L1, BCL2L11, BDKRB2, BDNF, BLVRB, BMP2, BMP6, BRCA1, BRCA2, C1QBP, C2orf69, C9orf72, CACNA1C, CACNA1S, CALCA, CALM1, CALM2, CALM3, CALR, CAMK2A, CAMK2G, CAPN3, CARS2, CASP1, CASP2, CASP3, CASP4, CASP7, CASP8, CASP9, CASQ2, CAT, CAV1, CAV3, CBS, CCL11, CCL2, CCL3, CCL4, CCL5, CCND1, CD36, CD40, CD44, CD69, CDK2, CDK5, CDKN1A, CDKN1B, CDKN2A, CDKN3, CEBPB, CFTR, CHAT, CHEK1, CHKA, CHUK, CLEC4A, CLU, CNR1, COA8, COMT, COX4I1, COX5A, CP, CPOX, CPT1A, CPT1B, CPT2, CRAT, CREB1, CREB3, CREBBP, CRH, CRHR1, CRHR2, CRP, CRYAA, CRYAB, CS, CSF1, CTNNB1, CTSB, CTSD, CUL3, CXCL1, CXCL8, CXCR4, CYB5R3, CYBA, CYBB, CYC1, CYCS, CYGB, CYP11A1, CYP11B2, CYP17A1, CYP19A1, CYP1A1, CYP1A2, CYP1B1, CYP24A1, CYP27A1, CYP2A6, CYP2B6, CYP2C19, CYP2C8, CYP2C9, CYP2D6, CYP2E1, CYP2J2, CYP3A4, CYP3A5, CYP4F2, DAPK1, DAXX, DBH, DDAH1, DDAH2, DDIT3, DDX3X, DECR1, DHCR24, DLAT, DLD, DMD, DNM1L, DNMT1, DRD2, DSP, DSPP, DUOX2, DUSP1, DUSP19, DYNLL1, DYRK3, E2F1, EARS2, ECHS1, EDN1, EDNRA, EEF1A1, EGF, EGFR, EGR1, EHHADH, EIF2AK1, EIF2AK2, EIF2AK3, EIF2AK4, EIF2B5, EIF2S1, EIF4E, EIF4G1, ELAC2, ELANE, ELAVL1, ELN, EME2, EP300, EPHX1, EPHX2, EPO, EPRS1, EPX, ERCC6, ERCC8, ERN1, ERO1A, ESR1, ETFA, ETFB, ETFDH, F2, F3, F5, F8, FAAH, FAM120A, FANCD2, FARS2, FAS, FASLG, FASTKD2, FDXR, FGF2, FKBP4, FKBP5, FLT1, FMO1, FMO2, FMO3, FMO4, FMR1, FN1, FOS, FOXO1, FOXO3, FTL, FTO, FXN, G3BP1, G6PD, GADD45A, GAL, GAPDH, GATB, GATC, GBA1, GCDH, GCH1, GCLC, GCLM, GDF15, GFER, GFM1, GFM2, GGT1, GHRL, GJA1, GLA, GLO1, GLRX, GLRX2, GLUD1, GLUL, GPT, GPX1, GPX2, GPX3, GPX4, GPX7, GRIN1, GSK3B, GSR, GSS, GSTA1, GSTA2, GSTA4, GSTM1, GSTM2, GSTM3, GSTO1, GSTP1, GSTT1, GSTZ1, GTPBP3, H2AX, H6PD, HADH, HADHA, HADHB, HBA1, HBB, HBG2, HDAC1, HDAC2, HERPUD1, HFE, HIF1A, HMGB1, HMGCR, HMOX1, HMOX2, HP, HRAS, HRH2, HSD17B10, HSD17B4, HSF1, HSP90AA1, HSP90AB1, HSP90B1, HSPA1A, HSPA1B, HSPA4, HSPA5, HSPA8, HSPA9, HSPB1, HSPD1, HTR2A, HTRA2, HTT, HYOU1, ICAM1, IDO1, IFNG, IGF1, IGF1R, IGF2BP1, IKBKB, IKBKG, IL10, IL13, IL17A, IL18, IL1A, IL1B, IL1R1, IL1RN, IL2, IL4, IL6, INS, INSR, IRS1, ISCU, ITGAM, ITGB1, ITPR1, JAK2, JUN, JUNB, KCNE1, KCNE2, KCNH2, KCNJ2, KCNJ5, KCNMA1, KCNQ1, KDR, KEAP1, KLF2, KNG1, KRAS, KRIT1, LBR, LDHA, LEP, LIAS, LMNA, LONP1, LOX, LPO, LRRK2, LTF, LYRM4, MANF, MAOA, MAOB, MAP2K1, MAP2K2, MAP2K3, MAP2K4, MAP2K6, MAP2K7, MAP3K5, MAP3K7, MAPK1, MAPK10, MAPK11, MAPK12, MAPK13, MAPK14, MAPK3, MAPK8, MAPK8IP1, MAPK9, MAPKAP1, MAPKAPK2, MAPKAPK3, MAPT, MB, MDH2, MDM2, MGST1, MICB, MICOS13, MIEF2, MIF, MIPEP, MLYCD, MMP1, MMP2, MMP3, MMP9, MPO, MRPL12, MRPL3, MRPL44, MRPS14, MRPS16, MRPS2, MRPS22, MRPS23, MRPS25, MRPS28, MRPS34, MRPS7, MSR1, MSRA, MSRB1, MSRB2, MSRB3, MT-ATP6, MT-CO1, MT-CO2, MT-CO3, MT-CYB, MT-ND1, MT-ND2, MT-ND3, MT-ND4, MT-ND5, MTFMT, MTHFR, MTO1, MTOR, MTR, MTRFR, MTRR, MUC1, MUTYH, MYC, MYH7, MYLK, NCF1, NCF2, NDRG1, NDUFA6, NDUFA9, NDUFB9, NDUFC2, NDUFS1, NDUFS2, NDUFS3, NDUFS4, NDUFS6, NDUFS7, NDUFS8, NDUFV1, NDUFV2, NEIL1, NFE2L1, NFE2L2, NFKB1, NFKBIA, NFS1, NGB, NGF, NLRP3, NOA1, NOD2, NOL3, NOS1, NOS1AP, NOS2, NOSIP, NOSTRIN, NOTCH1, NOTCH3, NOX1, NOX4, NPM1, NPPA, NPPB, NPY, NQO1, NR2C2, NR3C1, NR3C2, NRF1, NTHL1, NUDT1, ODC1, OGDH, OGG1, OLR1, OPRM1, OSER1, OSGIN1, OSGIN2, OXR1, OXSR1, OXT, OXTR, P4HB, PAH, PARG, PARK7, PARP1, PC, PCNA, PDE5A, PDHA1, PDIA2, PDLIM4, PECAM1, PGD, PIK3CA, PIK3CG, PIK3R1, PINK1, PKP2, PLA2G2A, PLA2G4A, PLA2G6, PLA2G7, PLAT, PLAU, PLCG2, PLG, PNKP, PNPT1, POLG, POLR1C, POMC, PON1, PON2, POR, PPARA, PPARD, PPARG, PPARGC1A, PPIA, PPIF, PPOX, PPP1R15A, PPP3CA, PRDX1, PRDX2, PRDX3, PRDX4, PRDX5, PRDX6, PRKAA1, PRKAA2, PRKAB1, PRKCA, PRKCB, PRKCD, PRKCG, PRKCZ, PRKD1, PRKD2, PRKG1, PRKN, PRL, PRNP, PRODH, PSEN1, PTCD3, PTEN, PTGIS, PTGS1, PTGS2, PTK2, PTK2B, PTPN1, PTPN11, PTS, PXN, QRICH1, QRSL1, RAC1, RAC2, RAD51, RAF1, RARA, RB1, RCAN1, RELA, REN, REST, RHOA, RORA, RPA1, RPS27A, RPS6KA4, RPS6KA5, RYR1, RYR2, S100A8, S100A9, S100B, SCARA3, SCARB1, SCD, SCN4A, SCN4B, SCN5A, SCP2, SDHA, SDHAF1, SDHB, SDHC, SDHD, SELE, SELENON, SELP, SERP1, SERPINA1, SERPINE1, SERPINF1, SESN1, SESN2, SETD2, SFXN4, SGCB, SGK1, SHC1, SIGMAR1, SIRT1, SIRT2, SIRT3, SLC17A5, SLC18A3, SLC1A3, SLC22A5, SLC25A1, SLC25A20, SLC25A4, SLC2A1, SLC2A4, SLC4A1, SLC6A4, SLC8A1, SMAD3, SMAD4, SMPD1, SNAP25, SNCA, SNTA1, SOD1, SOD2, SOD3, SP1, SPP1, SPR, SQSTM1, SRC, SRXN1, SST, STAT1, STAT3, STIP1, STK24, STK25, STK4, STUB1, SUOX, SYK, TAC1, TACR1, TARDBP, TARS2, TERT, TF, TG, TGFB1, TGFB2, TH, THBD, THBS1, TIA1, TIMM22, TIMP1, TJP1, TLR2, TLR4, TLR9, TMEM161A, TNF, TNFRSF1A, TNFRSF1B, TNFSF10, TP53, TP53INP1, TPD52, TPH1, TPO, TRAF2, TRDN, TREM2, TRMT10C, TRPA1, TRPM2, TRPM3, TRPV1, TRPV4, TSFM, TSPO, TTN, TUFM, TXN, TXN2, TXNIP, TXNRD1, TXNRD2, TYR, UBE3A, UCN, UCN2, UCP1, UCP2, UCP3, UGT1A1, UQCRFS1, UQCRQ, VARS1, VARS2, VCAM1, VCP, VDAC1, VEGFA, VHL, VIM, VIP, VWF, XBP1, XDH, XRCC1, YARS2, ZFAND1, ZFP36
